Paper: PMC12573768
Source: Rummagene, which extracts columns of genes from supplementary tables. Genes are given as human symbols even where the study used another organism, and not in the table's order.

Column: RA-015-D5RA05522A.nxml-Table_1-Compound
Genes (6): CA10, CA12, CA14, CA4, CA6, CA8
